Paper: PMC7599837
Gene lists read by software from the paper's tables and supplementary files (Rummagene). Names were converted to human gene symbols, whatever the organism studied; row order is not kept.

Column: life-10-00228.nxml--Genes_Driver_Mutations
Genes (10): CASP8 CDKN2A EGFR FBXW7 HRAS NOTCH1 PIK3CA PTEN RB1 TP53
